Paper: PMC6179386 (part 3 of 3)
Source: Rummagene, which extracts columns of genes from supplementary tables. Genes are given as human symbols even where the study used another organism, and not in the table's order.

Column: elife-37059-fig1-data2.csv--A2M
Caption: Source data for Figure 1A: Co-abundance networks in edgelist format (Columns: Protein A - Protein B).Co-abundance network for M(IFNg)
Genes (1881): AAK1 AARS1 AATF ABCD3 ABCE1 ABCF1 ABCF2 ABHD10 ABHD12 ABI1 ABR ABRACL ABRAXAS2 ACAA1 ACAA2 ACAD9 ACADM ACADS ACADVL ACAP2 ACAT1 ACAT2 ACBD3 ACIN1 ACLY ACO1 ACO2 ACOT2 ACOT7 ACOT9 ACSL1 ACSL3 ACSL4 ACSL5 ACSS2 ACTBL2 ACTG1 ACTL6A ACTN1 ACTN4 ACTR1A ACTR1B ACTR2 ACTR3 ADAM10 ADAM17 ADAM9 ADAP1 ADAR ADH5 ADK ADNP ADPGK ADRM1 ADSL ADSS2 AFG3L2 AFP AFTPH AGFG1 AGK AGL AGO1 AGO2 AGPS AHCTF1 AHCY AHCYL1 AHNAK AHSA1 AHSG AIF1 AIFM1 AIMP2 AIP AK1 AK2 AK3 AK4 AKAP13 AKAP9 AKR1A1 AKR1B1 AKR7A2 ALB ALCAM ALDH1B1 ALDH1L2 ALDH2 ALDH4A1 ALDH7A1 ALDH9A1 ALDOA ALDOC AMPD2 AMPD3 ANKHD1 ANKRD17 ANKRD44 ANO6 ANP32A ANP32B ANP32E ANPEP ANXA1 ANXA11 ANXA2 ANXA4 ANXA5 ANXA6 AP1B1 AP1G1 AP1M1 AP2A1 AP2A2 AP2B1 AP2M1 AP3B1 AP3D1 AP3M1 APBB1IP APEH APEX1 API5 APIP APLP2 APMAP APOC2 APOOL APPL1 APRT ARAP1 ARCN1 ARF1 ARFGAP1 ARFGAP3 ARFGEF1 ARFGEF2 ARFIP1 ARGLU1 ARHGAP1 ARHGAP15 ARHGAP17 ARHGAP18 ARHGAP25 ARHGAP30 ARHGAP4 ARHGAP45 ARHGDIA ARHGDIB ARHGEF1 ARHGEF2 ARHGEF6 ARHGEF7 ARID1B ARIH1 ARIH2 ARL3 ARL8B ARMC8 ARPC1A ARPC1B ARPC2 ARPC3 ARPC4 ARPC5 ARPP19 ARRB1 ARRB2 ARSB ASAH1 ASAP1 ASCC3 ASH2L ASL ASNS ASPH ASS1 ATAD3A ATG7 ATIC ATL3 ATM ATOX1 ATP13A1 ATP1A1 ATP1B1 ATP1B3 ATP2A2 ATP2A3 ATP2B1 ATP5F1B ATP5F1C ATP5ME ATP5MG ATP5PB ATP5PD ATP5PO ATP6V0D1 ATP6V1A ATP6V1B2 ATP6V1C1 ATP6V1E1 ATP6V1H ATXN2 ATXN2L AUP1 B2M BABAM2 BAG2 BAG6 BANF1 BASP1 BAZ1A BAZ1B BCAS2 BCAT1 BCL2L13 BCLAF1 BECN1 BICD2 BIN2 BIRC6 BKGD BLMH BLVRA BLVRB BMP2K BOD1L1 BPNT1 BPNT2 BRD2 BRD3 BRD4 BROX BSG BTF3 BTF3L4 BTK BZW1 BZW2 C11orf58 C3 CA2 CAB39 CACYBP CAD CALM1 CALR CALU CAMK1 CAMSAP1 CAND1 CANX CAP1 CAPG CAPN1 CAPN2 CAPRIN1 CAPZA1 CAPZA2 CARD9 CARS1 CASP1 CASP3 CASP4 CASP8 CAST CAT CBL CBR1 CBS CBX3 CBX5 CC2D1B CCAR1 CCAR2 CCDC25 CCDC47 CCDC88A CCDC93 CCT2 CCT3 CCT4 CCT5 CCT6A CCT6B CCT7 CCT8 CD109 CD163 CD2AP CD36 CD44 CD81 CD9 CDC123 CDC37 CDC42 CDC42BPB CDC5L CDC73 CDK11B CDK5 CDK5RAP3 CDK6 CDK9 CDKN2AIP CDV3 CEBPZ CELF1 CELF2 CEP170 CERT1 CES1 CETN2 CFL1 CFL2 CHAMP1 CHCHD3 CHD4 CHERP CHID1 CHMP1A CHMP4B CHMP5 CHORDC1 CIAO1 CIRBP CISD2 CKAP4 CKAP5 CLASP1 CLIC1 CLIC4 CLINT1 CLIP1 CLIP2 CLPB CLPX CLTA CLTB CLTC CLYBL CMAS CMPK1 CNDP2 CNOT10 CNOT12 CNP CNPY3 COA7 COASY COG2 COG3 COG5 COL6A1 COLGALT1 COMT COPA COPB1 COPB2 COPE COPG1 COPG2 COPS2 COPS3 COPS4 COPS5 COPS7B CORO1A CORO1B CORO1C CORO7 COTL1 COX4I1 COX5B COX6C COXFA4 CPNE1 CPNE2 CPNE3 CPPED1 CPSF2 CPSF3 CPSF6 CPT2 CRIP1 CRKL CRTAP CS CSDE1 CSE1L CSF1R CSK CSNK2A2 CSRP1 CSTB CSTF3 CTNNA1 CTNNBL1 CTNND1 CTPS1 CTPS2 CTR9 CTSA CTSB CTSC CTSD CTSH CTSL CTSS CTTN CUL1 CUL3 CUL4A CUL4B CUL5 CUTA CUX1 CYB5R1 CYB5R3 CYBB CYC1 CYCS CYFIP1 CYRIB CYTH4 CZIB DAB2 DAP DAP3 DARS1 DARS2 DBI DBNL DBT DCPH1 DCPS DCTD DCTN1 DCTN2 DCTN4 DCUN1D1 DCXR DDB1 DDOST DDX1 DDX17 DDX18 DDX19A DDX19B DDX23 DDX24 DDX27 DDX39A DDX39B DDX3X DDX3Y DDX42 DDX46 DDX5 DDX6 DDX60L DECR1 DEK DENND3 DENND4C DENR DGKZ DGLUCY DHRS4 DHX15 DHX29 DHX30 DHX36 DHX9 DIAPH1 DIAPH2 DIDO1 DIS3 DKC1 DLAT DLD DLGAP4 DLST DNAJA1 DNAJA2 DNAJA3 DNAJB1 DNAJB11 DNAJC10 DNAJC13 DNAJC2 DNAJC3 DNAJC7 DNAJC8 DNM1 DNM1L DNM2 DNMT1 DOCK11 DOCK2 DOCK5 DOK3 DOP1B DPM1 DPP3 DPP9 DPY30 DPYSL2 DRG1 DSTN DTX3L DTYMK DYNC1H1 DYNC1I2 DYNC1LI1 DYNC1LI2 DYNLL2 DYNLRB1 DYNLT1 EBNA1BP2 ECH1 ECHDC1 ECHS1 ECPAS EDF1 EEA1 EEF1A1 EEF1A2 EEF1B2 EEF1D EEF2 EFTUD2 EHD1 EHD4 EIF1 EIF1B EIF2A EIF2AK2 EIF2B1 EIF2B3 EIF2D EIF2S1 EIF2S2 EIF2S3 EIF3A EIF3B EIF3C EIF3D EIF3E EIF3F EIF3G EIF3H EIF3I EIF3J EIF3K EIF3L EIF3M EIF4A1 EIF4A2 EIF4A3 EIF4B EIF4E EIF4G1 EIF4G2 EIF4G3 EIF5 EIF5A2 EIF5B ELAVL1 ELMO1 ELOC EMC1 EMC8 EML2 EML4 ENO1 ENO2 ENOPH1 ENSA EP300 EPB41L2 EPB41L3 EPHX1 EPN1 EPRS1 EPS15L1 ERAP1 ERGIC3 ERI3 ERLEC1 ERLIN1 ERLIN2 ERO1A ERP29 ERP44 ESD ESF1 ESYT1 ESYT2 ETF1 ETFA ETFB EVI2B EVL EWSR1 EXOC1 EXOC7 EXOSC10 EZR FABP4 FABP5 FAH FAM114A2 FAM120A FAM50A FAM91A1 FAR1 FARSA FARSB FASN FBP1 FCGRT FCHO2 FDPS FEN1 FERMT2 FERMT3 FGD3 FH FHL1 FHOD1 FIP1L1 FIS1 FKBP15 FKBP1A FKBP2 FKBP3 FKBP4 FKBP5 FLII FLNB FLOT2 FMNL1 FMNL2 FN1 FNBP1 FNDC3A FNDC3B FNTA FRG1 FSCN1 FTO FUBP1 FUBP3 FUS FYB1 FYN G3BP1 G3BP2 G6PD GABARAP GALNT2 GANAB GAPDH GART GATD3 GATM GBA1 GBE1 GBP1 GBP2 GCC2 GCLC GCN1 GDI1 GDI2 GEMIN5 GET3 GFM1 GFPT1 GFUS GGA1 GGCT GGH GGPS1 GGT1 GIGYF2 GIT2 GK GLB1 GLG1 GLIPR2 GLMN GLO1 GLOD4 GLRX3 GLS GLUD1 GLUD2 GLUL GLYR1 GMFB GMFG GMPPB GMPR2 GMPS GNA12 GNA13 GNAI2 GNAI3 GNB1 GNB4 GNG5 GNL3 GNPDA1 GOLGA2 GOLGA3 GOLGA4 GOLGA5 GOLGB1 GOPC GORASP2 GPD2 GPI GPNMB GPX1 GPX4 GRB2 GRHPR GRIPAP1 GRK2 GRPEL1 GSN GSPT1 GSPT2 GSR GSS GSTK1 GSTM1 GSTM3 GSTM4 GSTO1 GSTP1 GTF2F1 GTF2F2 GTF2I GTPBP4 H1-0 H1-10 H1-2 H1-3 H1-4 H1-5 H2AC12 H2AC21 H2AC4 H2AX H2BC14 H2BC26 H3-3A H4C1 H6PD HADH HADHA HADHB HAGH HARS1 HBA1 HBS1L HCFC1 HCK HCLS1 HDAC1 HDAC2 HDGF HDLBP HEATR3 HEBP1 HEBP2 HECTD1 HERC4 HEXA HEXB HGS HIBADH HIBCH HINT1 HK1 HK2 HM13 HMBS HMGA1 HMGB1 HMGB2 HMGB3 HMGCL HMGCS1 HMGN2 HMOX2 HNMT HNRNPA0 HNRNPA1 HNRNPA2B1 HNRNPA3 HNRNPAB HNRNPC HNRNPD HNRNPDL HNRNPF HNRNPH2 HNRNPK HNRNPL HNRNPLL HNRNPM HNRNPR HNRNPU HNRNPUL1 HNRNPUL2 HOOK3 HP1BP3 HPCAL1 HPRT1 HRAS HS2ST1 HSD17B10 HSD17B11 HSD17B12 HSD17B4 HSDL2 HSP90AA1 HSP90AB1 HSP90B1 HSPA14 HSPA1A HSPA2 HSPA4 HSPA4L HSPA5 HSPA8 HSPA9 HSPB1 HSPD1 HSPE1 HSPH1 HTATIP2 HTATSF1 HTT HUWE1 HYOU1 IARS1 IARS2 ICAM1 IDH1 IDH2 IDH3A IDH3B IDH3G IFI16 IFI35 IFIH1 IGBP1 IGF2BP2 IGF2R IK IKBIP IKBKB IKBKG IL1B ILF2 ILF3 ILK ILKAP IMMT IMPA1 IMPDH1 IMPDH2 INF2 INPP5D INPPL1 INTS14 INTS9 IPO5 IPO7 IQGAP1 IQGAP2 IRAK4 IREB2 IRF2BPL IRGQ IST1 ITGA4 ITGA5 ITGAL ITGAM ITGAV ITGAX ITGB1 ITGB2 ITGB5 ITPR1 ITPR2 ITSN1 ITSN2 IVD IWS1 KANK1 KARS1 KCNAB2 KDM3B KHDRBS1 KHSRP KIF13B KIF2A KIF5B KLC1 KLC2 KPNA1 KPNA3 KPNA4 KPNB1 KRAS KRI1 KTN1 KYAT3 KYNU LACTB LACTB2 LAMP2 LAP3 LARP1 LARP7 LARS1 LARS2 LASP1 LBR LCP1 LDHA LDHB LEMD2 LETM1 LGALS1 LGALS3 LGALS8 LIMA1 LIMS1 LIPA LMAN1 LMAN2 LMNA LMNB1 LMNB2 LONP1 LPP LPXN LRP1 LRPAP1 LRPPRC LRRC47 LRRC59 LRRFIP1 LRRFIP2 LSM2 LSM4 LSM6 LUC7L2 LUC7L3 LUZP1 LY75 LYAR LYN LYPLA2 LYPLAL1 LZIC MACF1 MACROH2A1 MAD1L1 MAGOH MANF MAP1B MAP1S MAP2K1 MAP3K20 MAP3K7 MAP4 MAP4K4 MAPK1 MAPK3 MAPKAPK2 MAPKAPK3 MAPRE1 MAPRE2 MARCKS MAST2 MAT2A MAT2B MATR3 MCCC1 MCCC2 MCM2 MCM3 MCM4 MCM5 MCM6 MCM7 MCTS1 MDH1 MDH2 ME1 ME2 METAP1 MIA3 MMP14 MNDA MOV10 MPP1 MRE11 MRPL1 MRPL11 MRPL12 MRPL15 MRPL37 MRPL39 MRPL9 MRPS23 MRPS25 MRPS31 MRPS7 MRRF MRTO4 MSH2 MSI2 MSN MSRA MTCH2 MTDH MTHFD1 MTHFD1L MTHFD2 MTPN MTREX MYBBP1A MYCBP2 MYDGF MYEF2 MYH10 MYL12A MYL6 MYL6B MYL9 MYLK MYO18A MYO1B MYO1E MYO1F MYO5A MYO6 MYO9B MYOF MZT2B NAA10 NAA15 NAA16 NAA25 NAA35 NAA50 NACA NAE1 NAGA NAMPT NANS NAP1L1 NAP1L4 NAPA NAPG NARS1 NASP NAT10 NAXE NCAPD2 NCAPH NCBP1 NCF1 NCF2 NCF4 NCK1 NCKAP1L NCOA7 NDUFA10 NDUFA8 NDUFAF4 NDUFB10 NDUFS1 NDUFV1 NDUFV3 NECAP2 NEDD8 NEDD8-MDP1 NEK9 NELFB NELFE NEMF NENF NF2 NFKB2 NHLRC2 NIBAN1 NIBAN2 NIPSNAP1 NIPSNAP2 NISCH NIT2 NKRF NLN NME2 NMI NMT1 NNT NOL10 NOLC1 NONO NOP10 NOP58 NOSIP NPC1 NPC2 NPEPPS NPL NPLOC4 NPM1 NQO1 NR3C1 NRAS NRDC NSDHL NSF NSFL1C NSMAF NT5E NUBP1 NUCB1 NUCB2 NUCLEOLIN NUDC NUDCD1 NUDT21 NUDT5 NUFIP2 NUMA1 NUMB NUP107 NUP153 NUP155 NUP210 NUP214 NUP37 NUP54 NUP62 NUP88 NUP93 NUP98 NUTF2 NXF1 OAS2 OAS3 OAT OCIAD1 OCIAD2 OGA OGDH OGT OLA1 OPA1 OS9 OSBP OSBPL8 OSBPL9 OSTF1 OTUB1 OTULINL OXCT1 OXR1 OXSR1 P3H1 P4HA1 P4HB PABPC1 PABPC4 PABPN1 PACSIN2 PAFAH1B1 PAICS PAK1 PAK2 PANK4 PAPSS1 PARK7 PARN PARP1 PARP14 PARS2 PBDC1 PC PCBP1 PCBP2 PCF11 PCK2 PCMT1 PCNP PCYT1A PDAP1 PDCD11 PDCD6 PDE12 PDHA1 PDHB PDHX PDIA4 PDIA5 PDIA6 PDLIM5 PDP1 PDPR PDS5A PDS5B PDXDC1 PDXK PEA15 PECAM1 PFDN1 PFKL PFKP PFN1 PGAM1 PGD PGK1 PGK2 PGM2 PGM3 PHB1 PHF6 PHPT1 PI4K2A PI4KA PICALM PIK3CB PIK3CD PIK3R1 PIP4K2B PITPNA PITPNB PITRM1 PKN1 PLAA PLCB3 PLCG2 PLEC PLEK PLEKHO2 PLGRKT PLIN2 PLIN3 PLOD1 PLPBP PLRG1 PLS3 PLXNB2 PLXND1 PMPCA PMPCB PNN PNP PNPT1 POGLUT1 POGLUT3 POGZ POLD1 POLR2A POLR2B POP1 POTEF POTEI PPA1 PPA2 PPCS PPFIA1 PPFIBP1 PPIA PPIB PPIC PPID PPIE PPIF PPIH PPIL1 PPIL3 PPIP5K2 PPM1A PPM1G PPME1 PPP1CA PPP1CB PPP1CC PPP1R10 PPP1R12A PPP1R21 PPP1R7 PPP1R9B PPP2R1A PPP2R2A PPP2R5C PPP2R5D PPP3CA PPP3R1 PPP4R3A PPP5C PPP6C PPP6R3 PPT1 PRDX1 PRDX2 PRDX3 PRDX4 PRDX5 PRDX6 PREP PRKAA1 PRKACA PRKAR1A PRKAR2A PRKCA PRKCD PRKCSH PRKDC PRKRA PRMT1 PRMT5 PRPF19 PRPF3 PRPF31 PRPF4 PRPF40A PRPF6 PRPF8 PRPS1 PRRC1 PRRC2C PRXL2A PSAT1 PSD3 PSIP1 PSMA1 PSMA2 PSMA3 PSMA5 PSMA7 PSMB1 PSMB3 PSMC1 PSMC2 PSMC3 PSMC4 PSMC5 PSMD1 PSMD11 PSMD12 PSMD13 PSMD14 PSMD2 PSMD4 PSMD6 PSMD8 PSME1 PSME2 PSME3 PSPC1 PTBP1 PTBP3 PTGES2 PTGES3 PTGS1 PTK2B PTPN1 PTPN12 PTPN23 PTPN6 PTPRC PTPRE PUF60 PUM1 PUM2 PUM3 PURA PURB PUS1 PUS7 PWP1 PXN PYCARD PYGB PYGL PYM1 QDPR QKI QPRT RAB10 RAB13 RAB1A RAB1B RAB22A RAB2A RAB31 RAB35 RAB3GAP1 RAB3GAP2 RAB5A RAB5B RAB5C RAB7A RAB7B RAB8A RAB8B RABGAP1 RABGAP1L RABGGTA RAC1 RAC2 RAD21 RAD23A RAD23B RAD50 RAE1 RAI14 RALA RALY RANBP1 RANBP2 RANBP3 RANBP6 RANGAP1 RAP1A RAP1B RAP1GDS1 RAP2B RARS1 RASA1 RASA3 RBBP4 RBBP6 RBBP7 RBM12 RBM14 RBM17 RBM19 RBM25 RBM26 RBM39 RBM4 RBM5 RBM8A RBMS1 RBMX RBMXL1 RCC1 RCC2 RCN1 RCOR1 RDX RECQL RELCH RFTN1 RGS1 RGS10 RHEB RHOC RHOG RMDN1 RNASET2 RNF20 RNF213 RNF214 RNH1 RNMT RNPEP RNPS1 RO60 ROCK1 ROCK2 RP2 RPA1 RPAP3 RPE RPF2 RPL10 RPL11 RPL12 RPL13 RPL14 RPL15 RPL17 RPL18A RPL19 RPL22L1 RPL23 RPL23A RPL24 RPL26 RPL26L1 RPL27 RPL27A RPL28 RPL29 RPL30 RPL31 RPL32 RPL35 RPL38 RPL4 RPL5 RPL6 RPL7 RPL7A RPL7L1 RPL8 RPL9 RPLP0 RPLP1 RPN1 RPN2 RPRD1B RPRD2 RPS10 RPS11 RPS12 RPS13 RPS14 RPS15 RPS15A RPS16 RPS18 RPS19 RPS2 RPS20 RPS21 RPS23 RPS24 RPS25 RPS27A RPS3 RPS4Y1 RPS5 RPS6 RPS6KA1 RPS6KA3 RPS7 RPS8 RPS9 RPSA RRBP1 RRS1 RSU1 RTCA RTF1 RTRAF RUFY1 RUVBL1 RUVBL2 S100A10 S100A11 S100A4 S100A6 S100A8 SAE1 SAFB SAFB2 SAMD9 SAMHD1 SAP18 SAR1A SARNP SART1 SART3 SASH1 SBDS SCAMP3 SCARB2 SCCPDH SCFD1 SCP2 SCPEP1 SCYL1 SCYL2 SDCBP SDHA SDHB SDSL SEC16A SEC23IP SEC24C SEC24D SEC62 SEC63 SEL1L SELENOF SEPHS1 SEPTIN7 SEPTIN8 SERBP1 SERPINB1 SERPINB10 SERPINC1 SERPINH1 SET SF1 SF3A1 SF3A2 SF3A3 SF3B1 SF3B2 SF3B3 SGTA SGTB SH3BGRL SH3BGRL3 SH3BP1 SH3GL1 SH3GLB1 SH3KBP1 SHMT2 SHTN1 SIN3A SKIC3 SKP1 SLC25A1 SLC25A13 SLC25A24 SLC25A3 SLC25A5 SLC25A6 SLC3A2 SLC4A1AP SLC4A7 SLK SLTM SMAP2 SMARCA2 SMARCA5 SMARCC1 SMARCC2 SMC2 SMC3 SMC4 SMS SNAP29 SND1 SNRNP200 SNRNP40 SNRNP70 SNRPA SNRPB2 SNRPC SNRPD2 SNRPD3 SNTB1 SNU13 SNX1 SNX18 SNX2 SNX3 SNX5 SNX6 SNX9 SPAG9 SPCS2 SQLE SQOR SQSTM1 SRGAP2 SRM SRP14 SRP68 SRP72 SRP9 SRPRA SRPRB SRRM1 SRRT SRSF1 SRSF2 SRSF5 SSB SSBP1 SSR3 STAM2 STAT3 STAT6 STIP1 STK10 STK24 STK26 STK38 STK38L STK4 STMN1 STOM STOML2 STRBP STX12 STX3 STX4 STX7 STXBP3 SUB1 SUCLG1 SUCLG2 SUGT1 SULT1A1 SUMO2 SUN2 SUPT16H SUPT5H SYAP1 SYNCRIP SYNRG TAB1 TACC1 TAF15 TAGLN2 TALDO1 TAOK1 TAOK3 TARDBP TARS1 TATDN1 TBC1D15 TBC1D5 TBC1D9B TBCA TBCE TBK1 TCERG1 TDP1 TECR TEX2 TFAM TFB2M TFG TFRC TGFBI TGM2 TGOLN2 THOC1 THRAP3 THUMPD1 THYN1 TIAL1 TIMCC TIMM13 TIMM44 TIMMDC1 TIPRL TKFC TKT TLN1 TLN2 TLR2 TMED10 TMED4 TMED5 TMED9 TMOD3 TMPO TMT1A TNPO1 TNRC6B TNS1 TOM1 TOMM34 TOMM70 TOP1 TOP2A TOP2B TOR1AIP1 TOR1AIP2 TPD52 TPD52L2 TPM1 TPM2 TPM4 TPP2 TPT1 TRAP1 TRAPPC8 TRIM28 TRIP11 TRMT10C TRMT5 TRNT1 TSFM TSG101 TSLIG3A TSLIG3B TSNAX TUBA1B TUBA1C TUBA4A TUBB TUBB3 TUBB6 TUBGCP2 TUFM TUT7 TXN TXNDC17 TXNDC9 TXNL1 TXNRD1 U2SURP UAP1L1 UBA1 UBA6 UBAP2L UBE2J1 UBE2K UBE2L3 UBE2N UBE2O UBE2V2 UBE3A UBE4A UBFD1 UBR4 UBTF UBXN4 UCHL3 UCHL5 UFD1 UFL1 UGDH UMPS UPF1 UQCRB UQCRC1 UQCRC2 USP15 USP8 USP9X UTP18 VAPA VAPB VASP VAT1 VCL VCPIP1 VDAC1 VDAC2 VIM VPS25 VPS35 VPS4A VTA1 WARS1 WASF2 WASHC2C WDFY4 WDR1 WDR5 WDR91 XPO1 XRN2 YARS1 YBX3 YTHDF1 YTHDF3 YWHAB YWHAZ ZCCHC8 ZNF281 ZNG1A

Column: elife-37059-fig1-data2.csv--PLEKHA2
Caption: Source data for Figure 1A: Co-abundance networks in edgelist format (Columns: Protein A - Protein B).Co-abundance network for M(IFNg)
Genes (1864): ABRACL ABRAXAS2 ACAA1 ACLY ACOT7 ACSL4 ACTG1 ACTN4 ACTR3 ADAP1 ADNP ADPGK AFP AFTPH AGO1 AGO2 AGPS AHCY AHCYL1 AHNAK AHSA1 AHSG AIMP2 AIP AK1 AK2 AKR1B1 ALB ALCAM ALDH1L2 ALDH4A1 ALDH9A1 ALDOA ALDOC AMPD2 ANKRD44 ANO6 ANXA1 ANXA11 AP1B1 AP1G1 AP1M1 AP2A1 AP2A2 AP2B1 AP3D1 AP3M1 APBB1IP APEX1 API5 APIP APLP2 APMAP APOOL APPL1 APRT ARAP1 ARF1 ARFGAP1 ARFGEF1 ARFIP1 ARHGAP1 ARHGAP15 ARHGAP17 ARHGAP30 ARHGAP4 ARHGAP45 ARHGDIB ARHGEF6 ARID1B ARIH2 ARL3 ARL8B ARMC8 ARPC1A ARPC1B ARPC3 ARPC4 ARPP19 ASAH1 ASAP1 ASCC3 ASL ASNS ASPH ASS1 ATIC ATOX1 ATP1A1 ATP1B3 ATP2A3 ATP2B1 ATP5ME ATP5PB ATP5PO ATP6V0D1 ATP6V1A ATP6V1B2 ATP6V1C1 ATP6V1E1 ATP6V1H ATXN2 ATXN2L B2M BABAM2 BAG2 BAG6 BANF1 BAZ1A BAZ1B BCAS2 BCL2L13 BCLAF1 BECN1 BKGD BLVRB BMP2K BOD1L1 BPNT1 BPNT2 BRD3 BRD4 BROX BSG BTF3 BTF3L4 BTK BZW1 BZW2 CAB39 CACYBP CAD CALM1 CALR CALU CAMK1 CAMSAP1 CAND1 CANX CAP1 CAPG CAPN1 CAPRIN1 CAPZA1 CARD9 CARS1 CASP1 CASP3 CASP4 CASP8 CAST CAT CBL CBR1 CBS CBX5 CC2D1B CCAR2 CCDC25 CCDC47 CCT2 CCT3 CCT4 CCT5 CD109 CD163 CD2AP CD36 CD81 CD9 CDC123 CDC37 CDC42 CDC42BPB CDC5L CDC73 CDK11B CDK5 CDK5RAP3 CDK6 CDK9 CDV3 CEBPZ CELF1 CEP170 CERT1 CES1 CETN2 CFL1 CFL2 CHCHD3 CHD4 CHERP CHMP1A CHMP4B CHORDC1 CIAO1 CIRBP CISD2 CKAP4 CKAP5 CLASP1 CLIC1 CLIC4 CLINT1 CLIP1 CLIP2 CLPB CLPX CLTA CLTB CLTC CLYBL CMAS CMPK1 CNDP2 CNOT10 CNOT12 CNP CNPY3 COA7 COASY COG2 COG5 COL6A1 COMT COPA COPB1 COPE COPG1 COPG2 COPS2 COPS3 COPS5 COPS7B CORO1B CORO1C CORO7 COTL1 COX4I1 COX6C COXFA4 CPNE1 CPNE2 CPPED1 CPSF2 CPSF3 CPT2 CRIP1 CRKL CRTAP CS CSDE1 CSE1L CSF1R CSK CSNK2A2 CSRP1 CSTB CSTF3 CTNNA1 CTNNBL1 CTNND1 CTR9 CTSA CTSC CTSD CTSH CTSS CTTN CUL1 CUL3 CUL4A CUL4B CUL5 CUTA CUX1 CYB5R1 CYB5R3 CYBB CYC1 CYCS CYFIP1 CYRIB CYTH4 CZIB DAB2 DAP DAP3 DARS1 DARS2 DBI DBNL DCAF1 DCPH1 DCTN1 DCTN2 DCTN4 DCUN1D1 DCXR DDB1 DDOST DDX1 DDX17 DDX18 DDX19A DDX19B DDX21 DDX23 DDX24 DDX27 DDX39A DDX39B DDX3Y DDX42 DDX46 DDX5 DECR1 DENND3 DENND4C DENR DGKZ DHRS4 DHX15 DHX29 DHX30 DHX36 DHX9 DIAPH1 DIAPH2 DIS3 DKC1 DLAT DLGAP4 DLST DNAJA1 DNAJA2 DNAJA3 DNAJB1 DNAJB11 DNAJC10 DNAJC13 DNAJC2 DNAJC3 DNAJC7 DNM1 DNM1L DNM2 DNMT1 DOCK11 DOCK2 DOCK5 DOCK8 DOK3 DOP1B DPM1 DPP3 DPP9 DPYSL2 DRG1 DSTN DTYMK DYNC1H1 DYNC1I2 DYNC1LI2 DYNLL2 DYNLRB1 EBNA1BP2 ECH1 ECHDC1 ECHS1 ECPAS EEA1 EEF1A2 EEF1D EEF2 EFTUD2 EIF1B EIF2B3 EIF2D EIF2S1 EIF2S2 EIF2S3 EIF3A EIF3B EIF3C EIF3E EIF3F EIF3G EIF3I EIF3J EIF3K EIF3L EIF3M EIF4A1 EIF4A2 EIF4A3 EIF4B EIF4E EIF4G1 EIF4G2 EIF4G3 EIF5 EIF5A2 EIF5B ELAVL1 ELOB ELOC EMC1 EMC8 EML2 EML4 ENO1 ENO2 ENSA EP300 EPB41L2 EPB41L3 EPHX1 EPN1 EPRS1 EPS15L1 ERAP1 ERI3 ERLEC1 ERLIN1 ERO1A ERP29 ERP44 ESD ESF1 ESYT1 ESYT2 ETF1 ETFA ETFB EVI2B EVL EWSR1 EXOC7 EXOSC10 EZR FABP4 FABP5 FAH FAM120A FAM91A1 FAR1 FARSA FARSB FASN FCGRT FCHO2 FDPS FEN1 FERMT2 FERMT3 FH FHL1 FHOD1 FIS1 FKBP15 FKBP1A FKBP2 FKBP3 FKBP5 FLII FLNB FLOT2 FMNL1 FMNL2 FN1 FNBP1 FNDC3A FNDC3B FNTA FRG1 FSCN1 FTO FUBP1 FUBP3 FUS FYB1 FYN G3BP1 G3BP2 G6PD GABARAP GALNT2 GANAB GAPDH GAR1 GART GATD3 GATM GBA1 GBE1 GBP1 GBP2 GCN1 GDI1 GEMIN5 GFM1 GFPT1 GFUS GGA1 GGCT GGH GGPS1 GGT1 GIGYF2 GIT2 GK GLG1 GLIPR2 GLMN GLO1 GLOD4 GLRX3 GLUD1 GLUD2 GLUL GLYR1 GMFG GMPPB GMPS GNA12 GNA13 GNAI2 GNAI3 GNB1 GNG5 GNL3 GNPDA1 GOLGA2 GOLGA3 GOLGA4 GOLGA5 GOLGB1 GOPC GORASP2 GOT2 GPD2 GPI GPX1 GRB2 GRHPR GRIPAP1 GSN GSPT1 GSPT2 GSR GSS GSTK1 GSTM1 GSTM3 GSTM4 GSTO1 GSTP1 GTF2F1 GTF2F2 GTF2I GTPBP4 H1-0 H1-10 H1-2 H1-3 H1-4 H1-5 H2AC12 H2AC21 H2AC4 H2AX H2BC14 H2BC26 H6PD HADH HADHA HADHB HAGH HARS1 HARS2 HBS1L HCFC1 HCK HCLS1 HDAC1 HDAC2 HDGF HDLBP HEATR3 HEBP1 HEBP2 HECTD1 HERC4 HEXA HEXB HGS HIBADH HIBCH HINT1 HK1 HK2 HLA-A HM13 HMBS HMGA1 HMGB1 HMGB3 HMGCL HMGCS1 HMGN2 HMOX2 HNMT HNRNPA0 HNRNPA1 HNRNPA2B1 HNRNPA3 HNRNPC HNRNPD HNRNPDL HNRNPF HNRNPH1 HNRNPH2 HNRNPK HNRNPL HNRNPLL HNRNPM HNRNPR HNRNPU HNRNPUL1 HNRNPUL2 HOOK3 HP1BP3 HPCAL1 HPRT1 HRAS HS2ST1 HSD17B10 HSD17B11 HSD17B12 HSD17B4 HSDL2 HSP90AA1 HSP90AB1 HSP90B1 HSPA14 HSPA2 HSPA4 HSPA4L HSPA5 HSPA8 HSPA9 HSPB1 HSPD1 HSPE1 HTATIP2 HTATSF1 HTT HUWE1 HYOU1 IARS1 IARS2 ICAM1 IDH1 IDH2 IDH3A IDH3B IDH3G IFI16 IFI35 IGBP1 IGF2BP2 IGF2R IK IKBIP IKBKB IKBKG IL1B ILF2 ILF3 ILK ILKAP IMMT IMPA1 IMPDH1 IMPDH2 INF2 INPP5D INPPL1 INTS14 INTS9 IPO5 IPO7 IQGAP1 IQGAP2 IRAK4 IREB2 IRF2BPL IRGQ IST1 ITGA4 ITGA5 ITGAL ITGAV ITGAX ITGB1 ITGB2 ITGB5 ITPR1 ITPR2 ITSN1 ITSN2 IVD IWS1 KANK1 KARS1 KCNAB2 KDM3B KHDRBS1 KHSRP KIF13B KIF2A KIF5B KLC1 KLC2 KPNA1 KPNA4 KPNB1 KRAS KRI1 KTN1 KYNU LACTB LACTB2 LAMP2 LAP3 LARP1 LARP7 LARS1 LARS2 LASP1 LBR LCP1 LDHB LEMD2 LETM1 LGALS1 LGALS3 LIMA1 LIMS1 LIPA LMAN1 LMNA LMNB1 LMNB2 LONP1 LPP LPXN LRPAP1 LRPPRC LRRC40 LRRC47 LRRC59 LRRFIP1 LRRFIP2 LSM2 LSM4 LSM6 LUC7L2 LUC7L3 LUZP1 LY75 LYN LYPLA1 LYPLAL1 LZIC MACF1 MAD1L1 MAGOH MANF MAP1B MAP1S MAP2K1 MAP2K2 MAP3K20 MAP3K7 MAP4 MAP4K4 MAPK1 MAPK3 MAPKAPK2 MAPKAPK3 MAPRE1 MAPRE2 MARCKS MAST2 MAT2A MAT2B MATR3 MCCC1 MCCC2 MCM2 MCM3 MCM4 MCM5 MCM6 MCM7 MCTS1 MDH1 MDH2 ME1 ME2 METAP1 METAP2 MIA3 MLEC MMP14 MNDA MOV10 MPP1 MRE11 MRPL1 MRPL11 MRPL15 MRPL37 MRPL39 MRPL9 MRPS23 MRPS25 MRPS31 MRPS7 MRTO4 MSH2 MSI2 MSN MSRA MTCH2 MTDH MTHFD1 MTHFD1L MTHFD2 MTR MTREX MTSS1 MYBBP1A MYCBP2 MYEF2 MYH10 MYH9 MYL12A MYL6 MYL6B MYL9 MYO18A MYO1B MYO1E MYO1F MYO5A MYO6 MYO9B MZT2B NAA10 NAA15 NAA16 NAA25 NAA35 NAA50 NACA NAE1 NAGA NAMPT NANS NAP1L1 NAP1L4 NAPA NAPG NARS1 NASP NAT10 NAXE NBAS NBN NCAPD2 NCAPH NCBP1 NCF1 NCF2 NCF4 NCK1 NCKAP1L NCOA7 NDRG2 NDUFA10 NDUFA8 NDUFAF4 NDUFB10 NDUFB9 NDUFS1 NDUFV1 NDUFV3 NECAP2 NEDD8 NEDD8-MDP1 NEK9 NELFB NELFE NEMF NENF NF2 NFKB2 NHLRC2 NIBAN1 NIBAN2 NIPSNAP1 NIPSNAP2 NISCH NIT2 NKRF NLN NME2 NMI NMT1 NNT NOL10 NOLC1 NONO NOP10 NOP56 NOP58 NOSIP NPC1 NPC2 NPEPPS NPL NPLOC4 NPM1 NQO1 NR3C1 NRAS NRDC NSDHL NSF NSFL1C NSMAF NSUN2 NT5E NUBP1 NUCB1 NUCB2 NUCLEOLIN NUDC NUDT21 NUDT5 NUFIP2 NUMA1 NUMB NUP107 NUP133 NUP153 NUP155 NUP210 NUP214 NUP37 NUP50 NUP62 NUP88 NUP93 NUP98 NUTF2 NXF1 OAS2 OAS3 OAT OCIAD1 OCIAD2 OGA OGDH OGT OLA1 OPA1 OS9 OSBP OSBPL8 OSBPL9 OSTF1 OTUB1 OTULINL OXCT1 OXR1 OXSR1 P3H1 P4HA1 P4HB PA2G4 PABPC1 PABPC4 PABPN1 PACSIN2 PAFAH1B1 PAICS PAK1 PAK2 PANK4 PANX1 PAPSS1 PARK7 PARN PARP1 PARP14 PARS2 PARVA PBDC1 PC PCBP1 PCBP2 PCF11 PCK2 PCM1 PCMT1 PCNP PCYT1A PDAP1 PDCD11 PDCD5 PDCD6 PDHA1 PDHB PDHX PDIA3 PDIA4 PDIA5 PDIA6 PDLIM7 PDP1 PDPR PDS5A PDS5B PDXDC1 PDXK PECAM1 PFDN1 PFDN2 PFDN5 PFDN6 PFKL PFKP PFN1 PGAM1 PGD PGK1 PGK2 PGM2 PGM3 PHB1 PHF3 PHF6 PHGDH PHPT1 PI4KA PICALM PIH1D1 PIK3C3 PIK3CB PIP4K2B PITPNA PITPNB PITRM1 PKM PKN1 PLAA PLCB2 PLCB3 PLCG2 PLEC PLEK PLEKHO2 PLIN2 PLOD1 PLPBP PLRG1 PLS3 PLXNB2 PLXND1 PML PMPCA PMPCB PNN PNP PNPT1 POGLUT1 POGLUT3 POGZ POLD1 POLR1A POLR2A POLR2B POP1 POR POTEF POTEI PPA1 PPA2 PPCS PPFIA1 PPFIBP1 PPIA PPIC PPID PPIE PPIF PPIH PPIL1 PPIL3 PPIP5K2 PPM1A PPM1G PPME1 PPP1CA PPP1CB PPP1CC PPP1R10 PPP1R12A PPP1R21 PPP1R7 PPP1R9B PPP2R1A PPP2R2A PPP2R5C PPP2R5D PPP3CA PPP3R1 PPP4R3A PPP5C PPP6C PPP6R3 PPT1 PRDX1 PRDX2 PRDX3 PRDX4 PRDX5 PRDX6 PREP PRKAA1 PRKACA PRKAR1A PRKAR2A PRKCA PRKCD PRKCSH PRKDC PRKRA PRMT1 PRMT5 PRP4K PRPF19 PRPF3 PRPF31 PRPF4 PRPF40A PRPF6 PRPF8 PRPS1 PRPS2 PRRC1 PRRC2A PRRC2C PRXL2A PSAP PSAT1 PSD3 PSIP1 PSMA1 PSMA2 PSMA3 PSMA4 PSMA5 PSMA6 PSMA7 PSMB1 PSMB3 PSMB7 PSMC1 PSMC2 PSMC3 PSMC4 PSMC5 PSMC6 PSMD1 PSMD11 PSMD12 PSMD13 PSMD14 PSMD2 PSMD4 PSMD6 PSMD8 PSME1 PSME2 PSME3 PSPC1 PTBP1 PTBP3 PTGES2 PTGES3 PTGR1 PTGS1 PTK2B PTPA PTPN1 PTPN11 PTPN12 PTPN23 PTPRC PTPRE PUF60 PUM1 PUM2 PUM3 PURA PURB PUS1 PUS7 PWP1 PXN PYCARD PYGB PYGL PYM1 QDPR QKI QPRT RAB10 RAB11B RAB13 RAB14 RAB1A RAB1B RAB2A RAB31 RAB35 RAB3GAP1 RAB3GAP2 RAB5A RAB5B RAB5C RAB7A RAB7B RAB8A RAB8B RABEP1 RABGAP1 RABGAP1L RABGGTA RAC1 RAC2 RACK1 RAD21 RAD23A RAD23B RAD50 RAE1 RAI14 RALA RALB RALY RANBP1 RANBP2 RANBP3 RANGAP1 RAP1A RAP1B RAP1GDS1 RAP2B RARS1 RASA1 RASA3 RBBP4 RBBP6 RBBP7 RBM12 RBM14 RBM17 RBM19 RBM26 RBM39 RBM4 RBM5 RBM8A RBMS1 RBMX RBMXL1 RCC1 RCC2 RCN1 RCOR1 RDX RECQL RELCH REXO4 RFTN1 RGS1 RGS10 RHEB RHOA RHOC RHOG RMDN1 RNASEL RNASET2 RNF20 RNF213 RNF214 RNH1 RNMT RNPEP RNPS1 RO60 ROCK1 ROCK2 RP2 RPA1 RPAP3 RPE RPF2 RPL10 RPL11 RPL12 RPL13 RPL13A RPL14 RPL15 RPL17 RPL18 RPL18A RPL19 RPL21 RPL22 RPL22L1 RPL23 RPL23A RPL24 RPL26 RPL26L1 RPL27 RPL27A RPL28 RPL29 RPL3 RPL30 RPL31 RPL32 RPL35 RPL36A RPL38 RPL4 RPL5 RPL6 RPL7 RPL7A RPL7L1 RPL8 RPL9 RPLP0 RPLP1 RPLP2 RPN1 RPN2 RPRD2 RPS10 RPS11 RPS12 RPS13 RPS14 RPS15 RPS15A RPS16 RPS18 RPS19 RPS2 RPS20 RPS21 RPS23 RPS24 RPS25 RPS27A RPS3 RPS4Y1 RPS5 RPS6 RPS6KA1 RPS6KA3 RPS7 RPS8 RPSA RRBP1 RRS1 RSL1D1 RSU1 RTCA RTF1 RTN4IP1 RTRAF RUFY1 RUVBL1 RUVBL2 S100A10 S100A11 S100A4 S100A6 S100A8 SACM1L SAE1 SAFB SAFB2 SAMD9 SAMHD1 SAP18 SAR1A SAR1B SARNP SART1 SART3 SASH1 SBDS SCAF11 SCAMP3 SCARB2 SCCPDH SCFD1 SCP2 SCPEP1 SCYL1 SCYL2 SDF4 SDHA SDHB SDSL SEC16A SEC23IP SEC24D SEC31A SEC62 SEC63 SEL1L SELENOF SEPHS1 SEPTIN11 SEPTIN7 SEPTIN8 SEPTIN9 SERBP1 SERPINB1 SERPINB10 SERPINB8 SERPINC1 SERPINH1 SET SF1 SF3A1 SF3A2 SF3A3 SF3B1 SF3B2 SF3B3 SFPQ SGTA SGTB SH3BGRL SH3BGRL3 SH3BP1 SH3GL1 SH3GLB1 SH3KBP1 SHMT2 SHTN1 SIN3A SKIC3 SKP1 SLC25A1 SLC25A13 SLC25A24 SLC25A3 SLC25A5 SLC25A6 SLC3A2 SLC4A1AP SLC4A7 SLFN5 SLK SLTM SMAP2 SMARCA4 SMARCA5 SMARCC1 SMARCC2 SMC1A SMC2 SMC3 SMC4 SMCHD1 SMS SNAP23 SNAP29 SND1 SNRNP200 SNRNP70 SNRPA SNRPA1 SNRPB2 SNRPC SNRPD2 SNRPD3 SNTB1 SNU13 SNW1 SNX1 SNX18 SNX2 SNX3 SNX5 SNX6 SNX9 SOD2 SON SORD SPAG9 SPATS2L SPCS2 SPTAN1 SPTBN1 SPTLC1 SQLE SQOR SQSTM1 SRC SRGAP2 SRM SRP14 SRP54 SRP68 SRP72 SRP9 SRPK1 SRPRA SRPRB SRRM1 SRRM2 SRRT SRSF1 SRSF2 SRSF5 SRSF6 SRSF9 SSB SSBP1 SSR3 SSRP1 ST13 STAM2 STAT3 STAT6 STAU1 STIM1 STIP1 STK10 STK24 STK25 STK26 STK3 STK38 STK38L STK4 STMN1 STOM STOML2 STRBP STX12 STX3 STX4 STX7 STXBP2 STXBP3 SUB1 SUCLA2 SUCLG1 SUCLG2 SUGP1 SUGP2 SUGT1 SULT1A1 SUMF2 SUMO2 SUMO3 SUN2 SUPT16H SUPT5H SUPT6H SYAP1 SYK SYNCRIP SYNJ2 SYNRG TAB1 TACC1 TAF15 TAGLN2 TALDO1 TAOK1 TAOK3 TAP2 TARDBP TARS1 TATDN1 TBC1D15 TBC1D5 TBC1D9B TBCA TBCB TBCE TBK1 TBL1XR1 TCEA1 TCERG1 TCOF1 TCP1 TDP1 TDRD7 TECR TES TEX2 TFAM TFB2M TFG TFRC TGFBI TGM2 TGOLN2 THOC1 THOC2 THOP1 THRAP3 THUMPD1 THYN1 TIAL1 TIMM13 TIMM44 TIMMDC1 TIPRL TKFC TKT TLK2 TLN1 TLN2 TLR2 TMED10 TMED4 TMED5 TMED9 TMOD3 TMPO TMT1A TMX1 TMX3 TNPO1 TNRC6B TNS1 TNS3 TOM1 TOMM34 TOMM70 TOP1 TOP2A TOP2B TOR1AIP1 TOR1AIP2 TPD52 TPD52L2 TPI1 TPM1 TPM2 TPM3 TPM4 TPP2 TPR TPT1 TRAP1 TRAPPC8 TRIM2 TRIM25 TRIM28 TRIM33 TRIP11 TRIP12 TRMT10C TRMT5 TRNT1 TSFM TSG101 TSLIG3A TSLIG3B TSNAX TTC1 TTLL12 TUBA1B TUBA1C TUBA4A TUBB TUBB3 TUBB6 TUBGCP2 TUFM TUT7 TWF2 TXN TXNDC12 TXNDC17 TXNDC5 TXNDC9 TXNL1 TXNRD1 TYMP U2SURP UAP1L1 UBA1 UBA2 UBA3 UBA6 UBAP1 UBAP2L UBE2I UBE2J1 UBE2K UBE2L3 UBE2M UBE2N UBE2O UBE2R2 UBE2V1 UBE2V2 UBE3A UBE4A UBFD1 UBR4 UBTF UBXN4 UCHL3 UCHL5 UFC1 UFD1 UFL1 UFM1 UGDH UGGT1 UGP2 UMPS UNC45A UPF1 UPF2 UQCRB UQCRC1 UQCRC2 UQCRFS1 USO1 USP10 USP13 USP14 USP15 USP24 USP39 USP4 USP5 USP7 USP8 USP9X UTP15 UTP18 UTRN VAC14 VAPA VAPB VARS1 VASP VAT1 VAV1 VAV3 VBP1 VCL VCP VCPIP1 VDAC1 VDAC2 VDAC3 VIM VPS11 VPS13C VPS25 VPS26A VPS28 VPS35 VPS37A VPS4A VPS4B VRK1 VTA1 WARS1 WAS WASF2 WASHC2C WBP11 WBP2 WDFY4 WDR1 WDR12 WDR26 WDR5 WDR82 WDR91 WNK1 XPNPEP1 XPO1 XPO5 XPO7 XRCC1 XRCC5 XRCC6 XRN1 XRN2 YARS1 YBX1 YKT6 YLPM1 YTHDF1 YTHDF2 YTHDF3 YWHAB YWHAE YWHAG YWHAH YWHAQ YWHAZ YY1 ZC3H15 ZC3H18 ZC3H7B ZC3HAV1 ZCCHC8 ZEB2 ZFR ZMPSTE24 ZMYND8 ZNF207 ZNF281 ZNF318 ZNF326 ZNF622 ZNF638 ZNF830 ZNG1A ZPR1 ZRANB2 ZW10 ZYX
